Paper: PMC12210033
Gene lists read by software from the paper's tables and supplementary files (Rummagene). Names were converted to human gene symbols, whatever the organism studied; row order is not kept.

Column: CAS-116-1861-s002.docx-0-Protein_name
Genes (9): MFAP4, GBA3, TIMP3, AGRN, DHRS3, RGS18, BPI, TNF, HPD

Column: CAS-116-1861-s002.docx-0-Gene
Genes (11): HPD, RGS18, GBA3, TNF, AGRN, NOTCH3, TIMP3, MFAP4, AIFM2, BPI, DHRS3

Column: CAS-116-1861-s002.docx-2-protein_name
Genes (21): CXCL8, CTH, HABP2, RAB31, JUNB, OLFM4, GPX3, PLIN2, PRG4, THBS4, HELZ2, SESN1, PLVAP, CD180, SULT1E1, SPP2, ESCO2, FMOD, IL2RA, IL17F, SYTL3

Column: CAS-116-1861-s002.docx-2-Genes
Genes (32): SLC7A1, SYTL3, CTH, SLC1A5, SESN1, SLC3A2, OLFM4, CD180, FAM133B, CXCL8, SULT1E1, HABP2, HELZ2, SLC39A14, PLIN2, IL2RA, F9, GPX3, RAB31, THBS4, SLC7A5, SPP2, PLVAP, ESCO2, FMOD, C2orf42, CTTN, PRG4, JUNB, PSAT1, IL17F, TGFBI

Column: CAS-116-1861-s002.docx-3-Genes
Genes (6): RPL37, ITM2A, MZB1, NUSAP1, PCLAF, EEIG1
